Paper: PMC7831279
Source: Rummagene, which extracts columns of genes from supplementary tables. Genes are given as human symbols even where the study used another organism, and not in the table's order.

Column: fgene-11-575762.nxml--Hub_genes; fgene-11-575762.nxml--Variables
Caption: we performed a univariate Cox regression analysis of the candidate hub genes in TIMER2.0. **Table 3**  Univariate Cox proportional hazards analyses of overall survival in the TIMER2.0TOP2ACCNB2PRC1RACGAP1AURKACDKN3NUSAP1CDCA5ASPMNCAPG
Genes (10): ASPM, AURKA, CCNB2, CDCA5, CDKN3, NCAPG, NUSAP1, PRC1, RACGAP1, TOP2A
